Paper: PMC4919605
Gene lists read by software from the paper's tables and supplementary files (Rummagene). Names were converted to human gene symbols, whatever the organism studied; row order is not kept.

Column: mmc2.xlsx-Table_3-Unnamed_2
Caption: Supplementary tables
Genes (2279): ABCA2 ABCB9 ABCC5 ABCC9 ABCE1 ABCG1 ABHD14B ABI2 ABLIM1 ABRAXAS1 ABTB2 ACACB ACAD10 ACADSB ACAT1 ACBD4 ACER3 ACKR3 ACO1 ACP3 ACP6 ACSBG2 ACSF2 ACSL4 ACTA2 ACTR3B ACTRT3 ACYP2 ADA ADAM11 ADAM22 ADAM23 ADAP1 ADAT2 ADCY1 ADCY3 ADCY7 ADD3 ADGRA3 ADGRB2 ADGRD1 ADGRG6 ADGRL1 ADISSP ADORA2B ADRA1A ADRA2A ADRA2C ADRB2 ADSS1 ADSS2 AEBP2 AFG1L AFG2A AFG3L2 AFMID AGA AGBL3 AGK AGL AGO1 AGO4 AGPS AGT AHCYL1 AHI1 AHR AIDA AIF1L AIRIM AJUBA AK7 AKAP11 AKAP13 AKAP7 AKR1C3 ALAD ALCAM ALDH1B1 ALDH3B1 ALDH3B2 ALDH5A1 ALG10B ALG6 ALKBH2 ALKBH8 ALOXE3 ALX4 AMDHD2 AMER1 AMIGO1 AMIGO2 AMN1 AMOT AMOTL2 ANAPC1 ANAPC4 ANGEL1 ANKMY1 ANKRD13A ANKRD13B ANKRD16 ANKRD2 ANKRD26 ANKRD28 ANKRD46 ANKS1B ANO6 ANP32E ANTXR1 ANXA9 AP1AR AP1S3 AP3M2 APBA2 APBB1 APCDD1 APOF APOLD1 APPL1 AQP11 ARB2A ARHGAP12 ARHGAP18 ARHGAP20 ARHGAP27 ARHGAP29 ARHGAP32 ARHGEF10 ARHGEF12 ARHGEF17 ARHGEF2 ARHGEF25 ARHGEF3 ARID2 ARID5A ARK2C ARL15 ARL4D ARL6IP5 ARMC2 ARMH1 ARNT2 ARRB2 ARRDC2 ARRDC4 ARSK ASAP1 ASAP2 ASB13 ASCL5 ASIC1 ASNS ASNSD1 ASPH ASPNAT ASPRV1 ASS1 ASTN1 ASTN2 ASXL2 ATAD5 ATF7IP ATG14 ATG16L2 ATG3 ATG4C ATIC ATL2 ATM ATP10D ATP11A ATP11C ATP13A3 ATP23 ATP2B1 ATP2B4 ATP2C2 ATP8A1 ATP9A ATRX ATXN2L ATXN7L2 AUH AVPI1 AZIN1 B3GALNT2 B4GALNT4 B4GALT6 BAG2 BAG4 BAHCC1 BAMBI BANK1 BARD1 BARX2 BAX BAZ1B BAZ2B BBC3 BBS10 BBS2 BBS7 BBS9 BCAM BCHE BCL2L11 BCL9 BCLAF1 BCORL1 BEND3 BEND7 BEST1 BEX5 BID BIRC3 BLNK BLOC1S6 BLTP1 BMAL2 BMERB1 BMF BMP1 BOP1 BPHL BPTF BRCA1 BRDT BRIP1 BROX BRWD3 BTF3L4 BTG2 BTG3 BTN2A2 BTN3A2 BTNL9 BZW2 C12orf60 C12orf75 C12orf76 C14orf132 C14orf93 C16orf89 C17orf75 C1QTNF6 C1R C1orf198 C1orf53 C20orf96 C21orf58 C2CD2 C2CD5 C2orf15 C4orf36 C5orf15 C5orf34 C9orf40 CA12 CABLES1 CACNA1H CACNB2 CAD CADM1 CALD1 CAMK1D CAMK2B CAMK2D CAMK2G CAMK2N1 CAMKK1 CAMKMT CAMLG CAND1 CAPN5 CAPN7 CAPRIN1 CAPRIN2 CAPZA2 CARNMT1 CARNS1 CASK CASP2 CASP6 CASP8AP2 CAT CAVIN1 CBFA2T2 CBLN2 CBX1 CBX2 CBX6 CBY3 CC2D2A CCDC110 CCDC112 CCDC14 CCDC148 CCDC25 CCDC28B CCDC34 CCDC59 CCDC69 CCDC85B CCDC88A CCDC88B CCDC93 CCNB1IP1 CCNE1 CCNE2 CCNG2 CCNI CCNO CCNY CCT6B CD24 CD55 CD58 CD82 CD83 CDCA4 CDCA7 CDCA7L CDH24 CDH26 CDK18 CDK8 CDNF CDON CDT1 CELSR2 CENPE CENPK CENPQ CENPV CEP170 CEP19 CEP192 CEP250 CEP290 CEP78 CEP97 CERK CFAP20DC CFAP418 CFAP69 CFAP92 CGN CGNL1 CGREF1 CHAF1B CHD6 CHEK1 CHEK2 CHRM3 CHRNA5 CHST10 CHST3 CIART CILK1 CIMAP3 CITED4 CKAP5 CLASP2 CLCN3 CLCN4 CLDN4 CLIP2 CLNS1A CLSPN CLSTN1 CLSTN3 CLTRN CLU CLYBL CMBL CMPK2 CMSS1 CMTM7 CNGA1 CNKSR3 CNNM3 CNNM4 CNOT2 CNTNAP3 CNTNAP4 COA7 COL16A1 COL18A1 COL5A2 COL9A2 COL9A3 COLEC12 COQ7 CORO1A CPD CPNE3 CPNE7 CPOX CPS1 CPSF3 CPT1C CRACD CRAT CRBN CREB5 CREBZF CRTAP CRTC3 CSE1L CSMD1 CSNK1G1 CSRNP2 CTBP1 CTDSPL CTDSPL2 CTIF CTSC CTSH CTSV CTTNBP2NL CUL9 CXADR CXCL16 CYB5R2 CYB5R5 CYC1 CYFIP2 CYP39A1 CYP4V2 CYREN CYTH3 DAB2IP DAPK2 DARS2 DBP DBR1 DCAF13 DCAF17 DCBLD2 DCLK2 DCLRE1C DCP1B DCPH1 DCTN4 DCUN1D1 DCUN1D2 DDB2 DDC DDHD2 DDIT4 DDIT4L DDX11 DDX18 DDX21 DDX42 DDX51 DDX55 DDX60 DEGS2 DEK DENND11 DENND1B DENND2C DENND4B DENND5B DEPDC4 DEPDC5 DEPTOR DERA DET1 DFFB DGAT2 DGKE DGKH DHDH DHFR2 DHX33 DHX40 DIAPH2 DIMT1 DIO1 DIO3 DIPK1B DIS3L DIXDC1 DKC1 DMBX1 DMXL2 DNA2 DNAAF10 DNAAF5 DNAI7 DNAJC13 DNAJC6 DNASE2 DNMBP DNMT3B DOCK3 DOK6 DPF1 DPY19L1 DPY19L4 DPYSL2 DPYSL3 DPYSL5 DRAM1 DSCC1 DSEL DSTYK DTD2 DTL DTX3 DTX4 DUSP14 DUSP2 DUSP5 DUSP9 DUT DYNC2H1 DYRK3 DZIP3 E2F2 E2F3 E2F7 EBF3 ECE1 EDA EDN2 EDRF1 EEF1A2 EEF2 EEFSEC EEIG1 EEIG2 EEPD1 EFCAB11 EFCC1 EFHC2 EFHD2 EFNB1 EFNB3 EGLN1 EGLN3 EHD3 EHHADH EHMT2 EID2B EIF2S3 EIF4A2 EIF4E3 EIF4EBP1 EIF5A2 ELF3 ELFN1 ELFN2 ELK3 ELOVL6 ELP4 EMB EMID1 EML4 EML5 ENAH ENC1 ENGASE ENHO ENO2 ENO3 ENOX1 ENPP1 ENPP4 ENPP5 ENTPD1 ENTREP2 EPAS1 EPB41 EPB41L2 EPB41L4A EPHA10 EPHA2 EPHA3 EPHB2 EPHB6 EPHX1 EPM2A EPPK1 EPRS1 EPS8 ERBB2 ERI1 ERLIN2 ERMAP ERMP1 ERVMER34-1 ESCO2 ESF1 ESPN ESYT2 ETNPPL ETV6 EVC EXO1 EXOC4 EXOSC2 EXPH5 EYA2 EZH2 F2R F8 FA2H FAHD2B FAIM FAM110C FAM111A FAM117B FAM135A FAM13B FAM149A FAM169A FAM171A1 FAM171A2 FAM177B FAM184A FAM20C FAM216A FAM217B FAM234B FAM241A FAM53A FAM78A FAM81A FAM89A FANCD2 FANCI FAS FASTKD1 FBL FBLN2 FBXL2 FBXL7 FBXO15 FBXO2 FBXO24 FBXO41 FBXO44 FBXO9 FCHSD2 FDX1 FDXR FERMT1 FGD1 FGD3 FGF13 FGFBP3 FIGNL1 FJX1 FKBP9 FKTN FLT4 FLVCR1 FLVCR2 FMNL3 FMR1 FN1 FNDC10 FOLH1 FOXO6 FRMD3 FRMD6 FRMPD1 FRMPD2 FRRS1 FRS2 FSCN1 FSCN2 FTCDNL1 FTO FUS FUT8 FXYD5 FZD3 FZD4 FZD6 FZD7 G2E3 G3BP1 GAB1 GABBR1 GABRA3 GADD45A GALK1 GALNT10 GALNT14 GALNT3 GAREM2 GARNL3 GART GAS6 GASK1A GASK1B GATA2 GATA6 GBP2 GCH1 GDE1 GDPD1 GDPD5 GEMIN2 GEMIN4 GFOD1 GGH GIMAP2 GINS1 GINS4 GJC1 GJD3 GLCCI1 GLCE GLDC GLIS2 GLMN GLP1R GLS2 GLTPD2 GM2A GMPR GNAZ GNG4 GNPTAB GOLGA8A GOLGA8B GOLIM4 GPAM GPATCH2 GPC3 GPC4 GPD1L GPD2 GPER1 GPM6B GPNMB GPR137B GPR155 GPR160 GPR161 GPR176 GPR27 GPR63 GPRIN2 GRAMD1C GRAMD4 GRB10 GRB14 GRIK1 GRK3 GSC GSDME GSTA1 GSTA4 GSTCD GSTK1 GTF2E1 GTF2IRD2 GTF3C3 GTPBP10 GUF1 GULP1 GXYLT1 GXYLT2 GYG2 H2AC15 H3C13 H3C2 HACE1 HACL1 HAUS1 HAUS4 HAUS6 HBQ1 HDAC2 HDAC4 HDGFL3 HEATR1 HECTD1 HECTD2 HEG1 HELLS HFE HHAT HIBADH HIP1 HLA-DMB HLA-DQB1 HLA-E HLF HLTF HMG20A HMGA1 HMGN3 HNRNPA0 HNRNPA1 HNRNPA1L2 HNRNPDL HOXB9 HOXC10 HOXC12 HOXC13 HOXC9 HPS3 HPS5 HS6ST2 HSD11B2 HSD3B7 HSDL2 HSPA12A HSPA4L HSPB8 HTR2C HTRA1 IARS1 ID1 ID3 IER5 IER5L IFI27L2 IFI35 IFI44 IFIH1 IFIT1 IFIT2 IFIT3 IFIT5 IFRD1 IFT80 IFT81 IGFBP2 IGSF3 IGSF9 IGSF9B IKZF4 IL15RA IL17RB IL17RD IL1RAP IL1RN IL27RA IL32 IL36RN IL4R IL6ST IMMP2L IMPDH2 INHBB INKA2 INPP4A INPP5J INSIG2 INTS12 INTS13 INTS2 INTS6L INTS7 INTS8 IPMK IPO5 IPO7 IPO8 IRF1 IRF2BP2 IRF2BPL IRF5 IRX2 IRX3 IRX5 ISL2 ISM2 ITGA2 ITGA3 ITGA6 ITGB2 ITGB4 ITPR1 ITPRID2 JADE3 JAG2 JAK2 JAKMIP1 JAKMIP3 JARID2 JDP2 JMY JPH3 KALRN KANK2 KAT2A KAZN KBTBD6 KCNAB2 KCND3 KCNE2 KCNG1 KCNIP3 KCNK13 KCNK5 KCNQ1 KCNQ2 KCNQ4 KCNS3 KCNU1 KCTD15 KCTD17 KDM4A KDM4D KDM6A KDSR KHDC1 KHDRBS1 KHDRBS3 KHK KIAA0040 KIAA0930 KIAA1217 KIAA1549 KIAA1586 KIAA1958 KICS2 KIF15 KIF20B KIF2A KIF3C KIF5B KIF6 KITLG KLF10 KLF11 KLHL1 KLHL11 KLHL13 KLHL21 KLHL24 KLHL35 KLHL42 KLHL8 KMT2A KMT2C KMT5C KNOP1 KNTC1 KRABD2 KRAS LAMB1 LANCL1 LAP3 LAPTM4B LARGE2 LARP1 LARS1 LASP1 LCA5L LCN12 LDAF1 LDB1 LEF1 LETMD1 LFNG LGALS3BP LGALS8 LGI2 LHFPL2 LIF LIG1 LIMA1 LIN7C LIN9 LINGO3 LIPH LIPT2 LMNB1 LMNB2 LMO4 LMX1B LNX2 LOC728743 LONRF2 LPCAT2 LPCAT4 LRBA LRFN1 LRIG2 LRIG3 LRP1 LRP11 LRP5 LRP6 LRPPRC LRRC20 LRRC37B LRRC49 LRRC58 LRRC8C LRRC8D LRRCC1 LRRN1 LRRTM3 LSM11 LSM2 LTA4H LTBP1 LTF LTN1 LUM LUZP2 LYN LYPD6B LYPLA1 LYRM7 LYST LZTS3 MAB21L3 MACIR MACROD1 MACROH2A2 MAD2L1 MAGI1 MAGI3 MAL2 MAN1A1 MAN1C1 MAN2A1 MAN2A2 MANBA MANEA MAP1B MAP2K6 MAP3K14 MAP3K20 MAP3K5 MAP3K8 MAP4K4 MAP7D3 MAPKAPK3 MAPRE2 MAPT MARK1 MAST1 MATCAP2 MATN2 MATR3 MB MBLAC2 MBNL3 MBTD1 MCC MCF2L MCM10 MCM2 MCM3 MCM4 MCM6 MCMBP MCTP1 MCU MCUB MDM2 MDN1 ME2 MECOM MED12 MED13 MED13L MED14 MEF2A MELTF MEST METAP1D METTL14 METTL15 METTL16 METTL8 MEX3B MFAP3L MFHAS1 MGA MGAT4A MGAT5 MGLL MICU3 MID1 MLF1 MLKL MLXIP MLXIPL MMD MMP11 MMP16 MMS22L MNS1 MOB3C MOCS1 MOCS2 MORC3 MPP3 MPP7 MPV17L MR1 MRAS MRE11 MRM1 MRPS27 MSI2 MSRB3 MSX2 MT3 MTERF2 MTF2 MTHFD2 MTHFD2L MTPAP MTR MTRR MTURN MTUS1 MTX3 MVB12B MX1 MXI1 MXRA8 MYC MYEF2 MYH10 MYLIP MYLK MYNN MYO10 MYO5A MYO6 MYOM2 MYRF MYRIP MYSM1 MYT1 N4BP3 NAB1 NABP1 NADK2 NAE1 NAIP NANOS1 NANP NAP1L1 NAP1L3 NAPEPLD NARS2 NAT10 NATD1 NAV1 NBEAL1 NBN NBPF1 NCAM2 NCAPH NCBP2 NCEH1 NCK2 NCKAP5L NCOA7 NCR3LG1 NCS1 NDC1 NDUFAF4 NDUFAF6 NDUFB4 NEDD1 NEFL NEIL1 NEK1 NELL2 NEMP1 NET1 NETO1 NETO2 NEU3 NFASC NFAT5 NFE2L3 NFIL3 NFIX NFKB1 NFRKB NFXL1 NHEJ1 NHLRC4 NINJ1 NINL NIPAL1 NIPAL3 NIPSNAP3A NKD2 NKRF NLE1 NLGN1 NLGN4X NLGN4Y NLN NMB NMNAT2 NMT2 NOB1 NOC3L NOLC1 NOP56 NOP58 NOPCHAP1 NOS3 NOTCH1 NOTCH3 NOVA1 NPAS1 NPAT NPEPPS NPIPA7 NPL NPTN NPTX2 NPTXR NR1D1 NR1D2 NR3C2 NREP NRG3 NRGN NRM NRP1 NSD1 NSG1 NSL1 NSUN6 NT5C3A NT5DC2 NT5M NUAK1 NUAK2 NUBPL NUDCD1 NUDT11 NUDT4 NUDT6 NUDT8 NUP107 NUP153 NUP155 NUP160 NUP205 NUP210 NUP42 NUP54 NUP93 NWD1 NXT2 OAS3 OASL OBI1 OBSCN OCLN ODAD3 ODAM OGDHL OGFRL1 OLFM2 OPA1 OPRK1 OPRL1 OPTN ORC1 ORC4 ORC6 OSBPL3 OSGEPL1 OSR2 OTUB2 OTUD3 OTUD4 OXCT1 OXR1 P3H2 P4HTM PABPC1 PABPC1L PABPC4 PABPC5 PACRG PADI2 PAG1 PAICS PAK1 PAK2 PALB2 PAPOLG PAQR3 PARD3B PARD6A PARD6B PARD6G PARP14 PARP8 PARVB PATZ1 PAX1 PBRM1 PBX1 PCBD2 PCDH11Y PCDHB11 PCDHB15 PCDHB5 PCED1B PCGF6 PCK2 PCMTD2 PCNA PCNX4 PCSK6 PCYOX1 PCYOX1L PDCD11 PDCD2 PDE3B PDGFA PDGFB PDGFRL PDIK1L PDK1 PDLIM2 PDPR PDZK1IP1 PELI2 PER2 PER3 PEX5 PFAS PFKFB3 PFKM PFN2 PGAP1 PGPEP1 PHC1 PHF12 PHF21A PHF3 PHGDH PHIP PHLDA3 PHLPP1 PHTF2 PHYH PIAS2 PIDD1 PIGN PIGX PIK3C2B PIK3CB PIK3IP1 PIK3R1 PIK3R3 PIM1 PIM2 PISD PITPNC1 PITPNM2 PKIB PKIG PKN2 PKNOX2 PKP4 PLA2G2A PLA2G7 PLAAT4 PLCB4 PLCD3 PLD1 PLEKHA1 PLEKHA2 PLEKHA7 PLEKHB1 PLEKHD1 PLEKHF2 PLEKHG4 PLEKHH1 PLK2 PLK3 PLK4 PLLP PLPP2 PLS1 PLS3 PMAIP1 PMS2 PNMA2 PNMA6A PNP PNPLA3 PNPT1 PNRC2 PODXL PODXL2 POFUT3 POGLUT1 POGLUT2 POLA1 POLD3 POLE3 POLG2 POLQ POLR1A POLR1B POLR1D POLR1E POLR3G POU2F1 PPA1 PPA2 PPARG PPAT PPFIA2 PPIP5K2 PPM1J PPM1M PPP1CC PPP1R14C PPP1R9A PPP2R2A PPP2R2C PPT1 PRAC1 PRAC2 PRELID3A PREPL PRIM1 PRIM2 PRKAA2 PRKAG2 PRKAR1B PRKD1 PRKD3 PRKDC PRKG2 PRKX PRMT2IP PRMT3 PRMT9 PRNP PROCR PROM2 PROS1 PRPF3 PRPF4 PRPF40B PRR14L PRR16 PRRG1 PRSS23 PSAT1 PSD4 PSIP1 PSMB9 PSPC1 PTBP2 PTCD2 PTCD3 PTCH1 PTEN PTGFRN PTP4A3 PTPN14 PTPN3 PTPN4 PTPRE PTPRK PTPRR PTPRS PTPRU PUS7 PXK PXYLP1 PYGL PYROXD2 QDPR QRICH2 QSER1 QSOX1 QTGAL QTRT2 R3HDM1 RAB19 RAB23 RAB27B RAB30 RAB36 RAB37 RAB39B RAB3A RAB3GAP1 RAB3GAP2 RAB40B RABGAP1L RABL2A RAD51AP1 RADX RAI14 RAI2 RALB RALGPS1 RANBP3L RAP1B RAP1GAP2 RAP1GDS1 RAP2A RAP2B RAPGEF1 RAPGEF6 RAPGEFL1 RASAL2 RASL11B RASSF2 RASSF4 RASSF5 RASSF8 RAVER2 RBBP8 RBBP8NL RBBP9 RBFOX2 RBL1 RBM12B RBM27 RBM43 RBMX RBP5 RCAN2 RCAN3 RCC1 RCC2 RCL1 RCN1 RCN3 RCOR2 RDH12 REEP1 REL RELB RELL1 RELT RETREG1 REV3L RFC3 RFLNB RFWD3 RFX3 RFX5 RFX7 RFXAP RGL1 RGS10 RHBDF2 RHOH RIDA RIF1 RIGI RILPL2 RIMKLA RIMKLB RIMS3 RIMS4 RIPK2 RIPOR1 RMI1 RMI2 RMND1 RNASEH2B RNASET2 RNF125 RNF128 RNF130 RNF141 RNF144A RNF144B RNF149 RNF157 RNF19A RNF208 RNF213 RNF43 RNF44 RNF8 RNFT2 ROBO1 ROBO3 ROCK2 ROPN1B RORC RP2 RPA1 RPA2 RPAP2 RPAP3 RPRD2 RPS17 RPS4Y1 RPS6KA5 RPS6KL1 RRM2B RRP1B RSBN1 RSBN1L RSL1D1 RSL24D1 RSPH1 RTL6 RTN4RL1 RTTN RWDD2B RYK RYR2 S1PR2 SALL2 SAMD1 SAMD5 SAMHD1 SANBR SATB2 SAXO5 SAYSD1 SBF2 SBK1 SCAMP5 SCAPER SCCPDH SCD5 SCLT1 SCML2 SCNN1A SCNN1D SDC1 SDC2 SDC4 SDHAF3 SEH1L SELENBP1 SELL SEMA3G SEMA4F SEMA6A SEMA7A SEPHS1 SERAC1 SERBP1 SERPINB5 SERPINI1 SERTAD2 SESN1 SESN2 SESN3 SESTD1 SETD2 SETDB1 SETMAR SF3A2 SF3B3 SFMBT1 SFR1 SFTPA2 SFXN3 SGMS1 SGSM1 SH3BGR SH3BGRL2 SH3BP1 SH3BP5 SH3GL2 SH3GL3 SH3PXD2B SH3RF1 SH3YL1 SHANK2 SHANK3 SHISA9 SHPRH SI SIK1 SINHCAF SIPA1L1 SIX1 SKAP2 SKP2 SLAIN1 SLAMF9 SLC12A2 SLC12A6 SLC16A1 SLC16A10 SLC16A14 SLC16A2 SLC18B1 SLC1A1 SLC1A3 SLC1A4 SLC20A2 SLC22A10 SLC23A2 SLC25A12 SLC25A17 SLC25A19 SLC25A24 SLC25A27 SLC27A2 SLC29A1 SLC29A3 SLC2A9 SLC30A4 SLC35B4 SLC35G1 SLC36A1 SLC37A3 SLC38A6 SLC38A9 SLC39A8 SLC40A1 SLC41A2 SLC41A3 SLC43A2 SLC44A1 SLC48A1 SLC60A1 SLC68A1 SLC6A11 SLC6A6 SLC6A9 SLC7A1 SLC7A11 SLC7A2 SLC7A5 SLC7A6 SLC9A1 SLC9A3 SLC9A5 SLC9A6 SLC9A7 SLCO4A1 SLCO5A1 SLFN5 SLITRK3 SLX4IP SMAD1 SMAD3 SMAD5 SMAD6 SMAD7 SMAP2 SMARCD3 SMC2 SMC3 SMC5 SMC6 SMG1 SMG7 SMIM3 SMIM45 SMKR1 SMO SMPDL3B SMYD2 SMYD3 SMYD4 SNAPC4 SNRK SNRNP200 SNX27 SNX29 SOBP SOCS6 SORBS1 SORBS2 SORBS3 SORL1 SOS1 SOWAHB SOWAHD SOX13 SOX4 SOX8 SP4 SPAG1 SPAG16 SPART SPATA18 SPATA6 SPDL1 SPHK1 SPIN3 SPIN4 SPOPL SPRING1 SPRY1 SPTAN1 SPTBN5 SPTLC3 SQOR SRCIN1 SRGAP3 SRMS SRPX SRSF3 SSBP2 SSBP3 SSH1 SSTR5 ST3GAL1 ST3GAL5 ST6GALNAC4 ST6GALNAC6 ST7 ST8SIA4 STC2 STK26 STK3 STK32A STK32C STK33 STK38L STMN3 STON2 STOX1 STRBP STRIP2 STX7 STXBP1 STXBP5L STXBP6 SUFU SUGCT SULT2B1 SUN1 SUPT16H SUPT3H SUSD2 SUSD4 SUSD6 SUV39H2 SUZ12 SV2C SVIP SWAP70 SYBU SYNE2 SYNM SYT15 SYT3 SYTL2 TAF1D TAF3 TAF4 TAF4B TAF9B TANC2 TANGO6 TAP1 TAP2 TAPT1 TARBP1 TARS3 TBC1D24 TBC1D2B TBC1D31 TBC1D32 TBC1D5 TBL1Y TBX1 TC2N TCEA1 TCEA3 TCF19 TCF7L2 TCFL5 TCHP TCOF1 TDP1 TEAD1 TEAD4 TEF TENT4B TEX9 TFAM TFAP4 TFDP2 TFRC TGFA TGIF1 TGM3 THEM4 THEM6 THG1L THNSL1 THOC3 THRA THUMPD2 TICRR TIGD1 TIGD3 TIMM21 TIMP2 TIPIN TLCD3A TLE1 TLE3 TLL1 TLR3 TLR5 TM7SF3 TMCC2 TMED8 TMEM106B TMEM106C TMEM117 TMEM121 TMEM123 TMEM131L TMEM140 TMEM144 TMEM14A TMEM158 TMEM163 TMEM170A TMEM170B TMEM176B TMEM179 TMEM181 TMEM216 TMEM229B TMEM231 TMEM245 TMEM255B TMEM260 TMEM266 TMEM267 TMEM38B TMEM41A TMEM43 TMEM44 TMEM45A TMEM45B TMEM51 TMEM59L TMEM63C TMEM64 TMEM65 TMEM67 TMEM68 TMOD2 TMPO TMPRSS13 TMPRSS6 TMSB4X TMT1A TMTC3 TMTC4 TMX3 TNFRSF10D TNFRSF12A TNFRSF21 TNFSF15 TNPO1 TNRC6A TNRC6B TOMM20 TONSL TOP1MT TOP2A TOR1AIP1 TOX2 TOX3 TP53 TP53INP1 TPCN1 TPPP TPST2 TRAF3 TRAIP TRAK2 TRAP1 TRDMT1 TRERF1 TRIB1 TRIM25 TRIM29 TRIM38 TRIM45 TRIM59 TRIM66 TRIM68 TRIP13 TRIQK TRMT5 TRMT61B TRNP1 TRNT1 TRPC1 TRPS1 TRPV6 TRUB1 TSEN2 TSHZ3 TSLP TSPAN12 TSPAN15 TSPAN3 TSPAN5 TSPAN7 TSPAN8 TSPEAR TTBK2 TTC39B TTC9 TTF2 TTL TTPAL TTYH2 TUB TUBA4A TUBB4A TUBB6 TUBE1 TUFT1 TULP4 TUT4 TWF1 TXLNG TXNIP TYRP1 TYW1B UACA UBA3 UBA7 UBE3D UBP1 UBQLN2 UBR5 UBXN2B UBXN7 UGT2B15 UGT2B17 UGT8 UHRF1 ULBP1 ULBP3 UNC5B UNG UPB1 UPF2 UPF3B UPK3A UQCC1 URB2 USP2 USP25 USP27X USP31 USP36 USP46 USP53 USPL1 UST UTP14A UTP20 UXS1 VANGL1 VANGL2 VARS2 VASH1 VASH2 VDAC3 VDR VGLL4 VHL VIM VIPR2 VMA21 VOPP1 VPS13B VPS13C VPS37D VPS52 VRK1 VSIG10 VTA1 VWA2 VWA5A VWDE WASF1 WASF3 WDCP WDFY3 WDHD1 WDR12 WDR27 WDR3 WDR31 WDR35 WDR36 WDR43 WDR54 WDR75 WDR76 WDR88 WDR89 WDR91 WEE1 WLS WNT10A WNT10B WNT3 WNT9A WWP2 XPC XPO1 XPO4 XPO5 XPOT XPR1 XRCC2 XRN2 XXYLT1 XYLT2 YEATS2 YEATS4 YPEL2 ZBTB12 ZBTB14 ZBTB21 ZBTB26 ZBTB33 ZBTB34 ZBTB35 ZBTB38 ZBTB39 ZBTB43 ZBTB47 ZC2HC1C ZC3H12C ZC3H13 ZC3H6 ZC3H8 ZC4H2 ZCCHC14 ZCCHC7 ZCCHC8 ZDHHC11 ZDHHC14 ZDHHC15 ZDHHC3 ZFP14 ZFP30 ZFP36L1 ZFP36L2 ZFP62 ZFP90 ZFTA ZFY ZFYVE9 ZHX3 ZIC2 ZIC5 ZKSCAN1 ZKSCAN2 ZKSCAN8 ZMAT1 ZMAT3 ZMPSTE24 ZMYM1 ZMYM4 ZMYND11 ZMYND12 ZMYND15 ZNF107 ZNF121 ZNF124 ZNF136 ZNF138 ZNF195 ZNF214 ZNF236 ZNF239 ZNF25 ZNF251 ZNF26 ZNF260 ZNF273 ZNF276 ZNF277 ZNF280C ZNF280D ZNF286A ZNF292 ZNF296 ZNF30 ZNF302 ZNF318 ZNF326 ZNF333 ZNF337 ZNF346 ZNF354C ZNF365 ZNF367 ZNF37A ZNF385A ZNF391 ZNF395 ZNF418 ZNF43 ZNF430 ZNF431 ZNF438 ZNF441 ZNF445 ZNF45 ZNF454 ZNF462 ZNF484 ZNF491 ZNF493 ZNF496 ZNF525 ZNF529 ZNF551 ZNF556 ZNF561 ZNF566 ZNF569 ZNF573 ZNF575 ZNF578 ZNF596 ZNF605 ZNF616 ZNF618 ZNF620 ZNF624 ZNF629 ZNF665 ZNF667 ZNF675 ZNF680 ZNF681 ZNF703 ZNF704 ZNF709 ZNF711 ZNF714 ZNF726 ZNF728 ZNF736 ZNF738 ZNF74 ZNF780B ZNF793 ZNF81 ZNF84 ZNF844 ZNF883 ZNF91 ZNF92 ZNRF3 ZP3 ZPLD1 ZRANB3 ZSCAN23 ZSWIM5 ZYG11B

Column: mmc2.xlsx-Table_4-Unnamed_2
Caption: Supplementary tables
Genes (513): AACS ABAT ABCC4 ABHD11 ABHD2 ACAA1 ACACA ACAD8 ACLY ACP2 ACSL1 ACSL3 ACSM1 ACSM3 ADAM9 ADI1 ADIPOR1 ADM2 ADRB1 AFF3 AGR2 AGTRAP AK4 AKR1A1 ALDH1A3 ALDH4A1 ALDH6A1 ALG2 ALG5 ALOX15 AMD1 ANO7 AP1B1 AP2S1 APLN ARF4 ARFGEF3 ARFIP2 ARHGEF26 ARSD ASRGL1 ATG101 ATP10A ATP11B ATP6V0B ATP6V1G1 ATXN1 AZGP1 B3GAT1 B4GALT1 BAIAP2 BDH1 BEND4 BHLHA15 BMPR1B BNIP3 BZW1 C1orf116 C1orf210 C9orf152 CALR CAMK1 CAMKK2 CANT1 CCDC167 CD320 CDYL2 CENPN CHCHD1 CHP1 CHPF CHRNA2 CKAP4 CLDN3 CLDN8 CLGN CLPP CLPTM1L CLTC CMC2 CNDP2 CNTNAP2 COA3 COPB1 COPB2 COPE COPG1 CORO1B CORO2A COX7A2 COX7B COX8A CPT1A CREB3L4 CRELD2 CRISP3 CRLS1 CSGALNACT1 CTBS CYB561 CYP51A1 DAP DBI DCAF6 DCXR DDAH1 DEGS1 DGKD DHCR24 DHCR7 DLX1 DNAJB11 DNAJC10 DNAJC3 DSC2 DUS1L EAF2 EBP ECI1 EDEM3 EGF EIF4G1 ELL2 ELOVL1 ELOVL2 ELOVL5 ELOVL7 ELP6 EMC7 ENDOD1 ENTPD2 ENTPD6 ENTREP1 EPHX2 ERBB3 ERG28 ERGIC1 ERLEC1 ERP44 ESRP2 F2RL1 F5 FAAH FADS1 FADS2 FAM111B FAM174B FASN FDFT1 FECH FGFR3 FGFRL1 FICD FKBP2 FKBP5 FURIN FUT1 FXYD3 FZD5 FZD8 G3BP2 GABRB3 GABRG3 GALNT7 GCAT GCNT1 GCNT2 GFUS GGT1 GLB1L2 GLMP GLUD1 GMDS GNB2 GNPNAT1 GOLM1 GOLPH3 GOT2 GPT2 GREB1 GRHL2 GRIN3A GRK2 GSKIP GSTZ1 GTF3C6 GUCY1A1 H1-0 H1-2 H2AJ H2BC11 H2BC12 H2BC21 HACD2 HEBP2 HERPUD1 HGD HID1 HINT1 HIPK2 HM13 HMG20B HMGCR HMGCS1 HMGCS2 HMGXB3 HOMER2 HPN HSD17B4 HSP90B1 HSPA5 HYOU1 ICA1 IDE IDH1 IDH2 IDI1 IER3IP1 IMPDH1 INSIG1 IQGAP2 JAM3 KCNN2 KCTD1 KDELR2 KDM4B KIF22 KIF5C KLK15 KLK4 KRT18 KRT8 LCP1 LDLR LIFR LMAN2 LPAR2 LPAR3 LRFN4 LRIG1 LRRC59 LRRC75B LSR LSS LYPLA2 LYSET MAF MAGED1 MAGED2 MANF MAOA MAP7 MARVELD3 MBOAT2 MCCC2 MESP1 MGST3 MICAL2 MIEN1 MIF MLEC MLPH MMAB MPC2 MRPL36 MRPL41 MRPS18A MRPS23 MSMO1 MT1F MT1X MTCH2 MTFP1 MTMR2 MVD MYBPC1 MYDGF NAA35 NAAA NAMPT NANS NCAPD3 NDRG1 NDUFA2 NDUFB10 NDUFS6 NDUFV2 NECTIN2 NECTIN3 NEDD4L NEU1 NHERF1 NHERF2 NKX3-1 NOP10 NPDC1 NUDT9 ODC1 ORC5 OSTC P4HB PAK1IP1 PANK3 PAOX PAQR4 PASK PC PCCA PCDH1 PCTP PDE9A PDIA4 PDIA5 PDIA6 PDLIM5 PEBP4 PEMT PEX10 PGAP6 PGM3 PHPT1 PIGH PITPNA PLA1A PLA2G12A PLA2G4F PLEKHB2 PLPP1 PLPP6 PMEPA1 POLR2L PPIB PPP1CA PPP1R7 PPP2R2D PRDX4 PREB PRSS8 PSMA2 PSMD8 PTPRJ PTPRN2 PVR PXDN PYCR1 RAB11A RAB1B RAB27A RAB3B RAB3D RAB3IP RABEP2 RAC3 RAP1GAP REPS2 RER1 RFPL2 RHBDD2 RHOU RHPN2 RNF41 RPN1 RPN2 RWDD2A SAPCD2 SAR1B SAT1 SCAND1 SCD SDK1 SEC11C SEC14L2 SEC23B SEC61A1 SEC61B SELENOS SERINC2 SERINC5 SERP1 SETD7 SFXN2 SFXN5 SH3BP4 SHC2 SHROOM2 SIL1 SIM2 SLC15A2 SLC1A5 SLC22A23 SLC22A3 SLC25A16 SLC25A20 SLC25A33 SLC26A2 SLC27A4 SLC33A2 SLC35B1 SLC35E1 SLC35F2 SLC39A1 SLC39A10 SLC39A6 SLC39A7 SLC43A1 SLC50A1 SLC52A2 SLC5A4 SMCO4 SMDT1 SMPD1 SMS SNAP91 SND1 SNN SNX25 SOAT1 SOCS2 SORD SPDEF SPOCK1 SPON2 SPTBN2 SQLE SREBF2 SRM SRPRA SRPRB SSR3 SSR4 ST14 ST6GAL1 ST6GALNAC1 STARD10 STARD3NL STEAP4 STK39 STPG1 STT3A STXBP2 STYK1 SUOX SURF4 SYAP1 SYNGR2 SYT7 SYTL1 TALDO1 TARP TARS1 TBC1D16 TBC1D30 TECPR1 TIGD6 TIMM10B TIMM13 TIMM23 TM9SF1 TMED10 TMED2 TMED3 TMED9 TMEFF2 TMEM121B TMEM125 TMEM134 TMEM141 TMEM258 TMEM268 TMEM33 TMEM79 TMEM87B TMPRSS2 TMSB15A TRAPPC5 TRIM36 TRPM2 TRPM4 TRPM8 TSPAN1 TSPAN13 TSPO TTC39A TUBA1C TUBB4B TUSC3 TUT7 TWIST1 TXNDC11 TXNDC16 UAP1 UBE2J1 UGGT1 UQCC2 UQCR10 VCP VEGFA VPS26B VSTM2L WDR37 WSB2 WWC1 XBP1 YIF1A YIPF1 YKT6 ZBTB16 ZDHHC23 ZDHHC9 ZG16B ZNF350 ZNF613 ZNF697

Column: mmc2.xlsx-Table_4-Unnamed_16
Caption: Supplementary tables
Genes (489): AACS ABAT ABCC4 ABHD11 ABHD2 ACAA1 ACACA ACAD8 ACLY ACP2 ACSL1 ACSL3 ACSM1 ACSM3 ADAM9 ADI1 ADIPOR1 ADM2 ADRB1 AFF3 AGR2 AGTRAP AK4 AKR1A1 ALDH1A3 ALDH4A1 ALG2 ALG5 ALOX15 AMD1 ANO7 AP1B1 AP2S1 APLN ARF4 ARFGAP3 ARFGEF3 ARFIP2 ARHGEF26 ARSD ASRGL1 ATG101 ATP10A ATP11B ATP6V0B ATP6V1G1 AZGP1 B4GALT1 BAIAP2 BDH1 BEND4 BHLHA15 BMPR1B BNIP3 BZW1 C1orf116 C1orf210 C9orf152 CALR CAMK1 CAMKK2 CANT1 CCDC167 CD320 CENPN CHCHD1 CHP1 CHPF CHRNA2 CKAP4 CLDN3 CLDN8 CLGN CLPP CLPTM1L CLTC CNDP2 CNTNAP2 COA3 COPB1 COPB2 COPE COPG1 CORO1B CORO2A COX7A2 COX7B COX8A CPT1A CREB3L4 CRELD2 CRISP3 CRLS1 CSGALNACT1 CTBS CYB561 CYP51A1 DAP DBI DCXR DDAH1 DEGS1 DGKD DHCR24 DHCR7 DLX1 DNAJB11 DNAJC10 DNAJC3 DSC2 DUS1L EAF2 EBP ECI1 EDEM3 EGF EIF4G1 ELL2 ELOVL1 ELOVL2 ELOVL5 ELOVL7 ELP6 EMC7 ENDOD1 ENTPD2 ENTPD5 ENTPD6 ENTREP1 EPHX2 ERBB3 ERG28 ERLEC1 ERP44 ESRP2 F2RL1 F5 FADS2 FAM111B FAM174B FASN FDFT1 FECH FGFR3 FGFRL1 FICD FKBP2 FKBP5 FURIN FUT1 FXYD3 FZD5 FZD8 G3BP2 GABRB3 GABRG3 GALNT7 GCAT GCNT1 GCNT2 GFUS GGT1 GLB1L2 GLMP GLUD1 GMDS GMPR GNB2 GNPNAT1 GOLM1 GOLPH3 GOT2 GPT2 GREB1 GRHL2 GRIN3A GRK2 GSKIP GSTZ1 GTF3C6 GUCY1A1 H1-0 H1-2 H2AJ H2BC21 HACD2 HEBP2 HERPUD1 HGD HID1 HINT1 HIPK2 HM13 HMG20B HMGCR HMGCS1 HMGCS2 HMGXB3 HOMER2 HPN HSD17B4 HSP90B1 HSPA5 HYOU1 ICA1 IDE IDH1 IDH2 IDI1 IER3IP1 IMPDH1 INSIG1 IQGAP2 KCNN2 KCTD1 KDELR2 KDM4B KIF22 KIF5C KLK4 KRT18 KRT8 LCP1 LDLR LIFR LMAN2 LPAR2 LPAR3 LRIG1 LRRC59 LSR LSS LYPLA2 LYSET MAF MAGED1 MAGED2 MANF MAOA MAP7 MARVELD3 MBOAT2 MCCC2 MESP1 MGST3 MICAL2 MIEN1 MIF MLEC MLPH MMAB MPC2 MRPL36 MRPL41 MRPS18A MRPS23 MSMB MSMO1 MT1F MT1X MTCH2 MTFP1 MTMR2 MVD MYBPC1 MYDGF NAAA NAMPT NANS NCAPD3 NDRG1 NDUFA2 NDUFB10 NDUFS6 NDUFV2 NECTIN2 NECTIN3 NEDD4L NEU1 NHERF1 NHERF2 NIPAL3 NKX3-1 NOP10 NPDC1 NUDT9 ODC1 ORC5 OSTC P4HB PAK1IP1 PANK3 PAOX PAQR4 PC PCDH1 PCTP PDE9A PDIA4 PDIA5 PDIA6 PDLIM5 PEBP4 PEMT PEX10 PGAP6 PGM3 PHPT1 PITPNA PLA1A PLA2G12A PLA2G4F PLEKHB2 PLEKHH1 PLPP1 PLPP6 PMEPA1 POLR2L PPIB PPP1CA PPP1R7 PRDX4 PREB PRSS8 PSMA2 PSMD8 PTPRJ PTPRN2 PVR PXDN PYCR1 RAB11A RAB1B RAB27A RAB3B RAB3D RAB3IP RABEP2 RAC3 RAP1GAP RECQL4 REPS2 RHBDD2 RHOU RHPN2 RNF41 RPN1 RPN2 SAPCD2 SAR1B SAT1 SCAND1 SCD SDK1 SEC11C SEC14L2 SEC23B SEC61A1 SEC61B SELENOS SERINC2 SERINC5 SERP1 SETD7 SFXN2 SFXN5 SH3BP4 SHC2 SHROOM2 SIL1 SIM2 SLC15A2 SLC1A5 SLC22A23 SLC22A3 SLC25A20 SLC25A33 SLC26A2 SLC27A4 SLC33A2 SLC35B1 SLC35E1 SLC35F2 SLC39A10 SLC39A6 SLC39A7 SLC43A1 SLC50A1 SLC52A2 SLC5A4 SMCO4 SMDT1 SMPD1 SMS SNAP91 SND1 SNX25 SOAT1 SOCS2 SORD SPDEF SPOCK1 SPON2 SPTBN2 SQLE SREBF2 SRM SRPRA SRPRB SSR3 SSR4 ST14 ST6GAL1 ST6GALNAC1 STARD10 STARD3NL STEAP4 STK39 STT3A STXBP2 STYK1 SUOX SURF4 SYAP1 SYNGR2 SYT7 SYTL1 TALDO1 TARP TARS1 TBC1D16 TBC1D30 TIMM13 TM9SF1 TMED10 TMED2 TMED3 TMED9 TMEFF2 TMEM121B TMEM125 TMEM134 TMEM141 TMEM258 TMEM268 TMEM33 TMEM79 TMEM87B TMPRSS2 TMSB15A TPD52 TRAPPC5 TRIM36 TRPM2 TRPM4 TRPM8 TSPAN1 TSPAN13 TSPO TTC39A TUBA1C TUBB4B TUSC3 TUT7 TWIST1 TXNDC11 TXNDC16 UAP1 UBE2J1 UGGT1 UQCC2 UQCR10 UQCRQ VCP VEGFA VSTM2L WSB2 WWC1 XBP1 YIF1A YIPF1 YKT6 ZBTB16 ZDHHC23 ZDHHC9 ZG16B ZNF350 ZNF613 ZNF697

Column: mmc2.xlsx-Table_5-Unnamed_2
Caption: Supplementary tables
Genes (98): ABLIM1 ACACB ADAM22 ADGRG6 AJUBA ANTXR1 ARB2A ARHGEF17 ARHGEF25 ASPH ASS1 ATP11C ATP2B4 BARX2 BCHE BMERB1 BTG2 C14orf132 CAMK1D CDK18 CELSR2 CERK CLU COL16A1 DDB2 DDC DIO3 DPYSL2 EFNB3 ELF3 ENO2 EPB41L2 EPHA2 FRMD6 FZD7 GALK1 GBP2 GLIS2 GPC3 GPM6B HLF HSPB8 ID1 ID3 IGSF9B ITGA2 ITGB4 KANK2 LPCAT2 LRP1 LYPD6B MAP1B MAP3K20 MAP7D3 MATN2 MECOM MGAT5 MID1 MXRA8 NFASC NOTCH1 NOVA1 NRM NUAK1 OSR2 PBX1 PFKFB3 PKIG PLCD3 PLK2 PRNP PTPN14 RAPGEFL1 RASSF5 RCAN2 ROBO1 SCD5 SELENBP1 SERPINB5 SLC16A2 SLITRK3 SMARCD3 SORBS1 SPRY1 STXBP1 TIMP2 TRIM29 TSLP TSPAN7 TYRP1 UNC5B USP27X VRK1 VWA2 WNT10A ZC3H6 ZFP36L1 ZFP36L2

Column: mmc2.xlsx-Table_5-Unnamed_16
Caption: Supplementary tables
Genes (90): ABLIM1 ACACB ADAM22 ADGRG6 AJUBA ANTXR1 ARHGEF17 ARHGEF25 ASPH ASS1 ATP2B4 BARX2 BCHE BMERB1 BTG2 C14orf132 CAMK1D CDK18 CELSR2 CERK CLU COL16A1 DDB2 DDC DPYSL2 EFNB3 ELF3 EPB41L2 EPHA2 FHL1 FRMD6 FZD7 GBP2 GLIS2 GPC3 GPM6B HLF HSPB8 ID1 ID3 IGSF9B ITGA2 ITGB4 KANK2 LPCAT2 LRP1 LYPD6B MAP1B MAP3K20 MATN2 MECOM MID1 MXRA8 NFASC NOTCH1 NOVA1 NR2F1 NRM NUAK1 OSR2 PBX1 PFKFB3 PKIG PLCD3 PLK2 PRNP PTPN14 RAPGEFL1 RASSF5 RCAN2 ROBO1 SCD5 SELENBP1 SERPINB5 SLC16A2 SLITRK3 SMARCD3 SORBS1 SPRY1 TIMP2 TRIM29 TSLP TSPAN7 UNC5B USP27X VWA2 WNT10A ZC3H6 ZFP36L1 ZFP36L2

Column: mmc2.xlsx-Table_7-Supplementary_Table_7
Caption: Supplementary tables
Genes (31): ALG2 ARF4 B4GALT1 CALR CHPF CSGALNACT1 EDEM3 ERLEC1 FUT1 GALNT7 GCNT1 GCNT2 GNPNAT1 LMAN2 MLEC MVD NANS NEU1 PGM3 PREB RPN2 SAR1B SERP1 ST6GAL1 ST6GALNAC1 STT3A TUSC3 UAP1 UBE2J1 UGGT1 VCP

Column: mmc2.xlsx-Table_7-Unnamed_12
Caption: Supplementary tables
Genes (8): CSGALNACT1 EDEM3 GALNT7 GCNT1 PGM3 ST6GAL1 ST6GALNAC1 UAP1
